Paper: PMC11069521
Gene lists read by software from the paper's tables and supplementary files (Rummagene). Names were converted to human gene symbols, whatever the organism studied; row order is not kept.

Column: 41598_2024_61170_MOESM2_ESM.pdf-0-Gene_Symbol
Genes (28): ANKRD53, CADM1, CASP10, CFAP20DC, DCAKD, DNAH1, DPYSL2, DSC3, EPN1, FBXO16, FHIT, FMO4, GCA, GOSR1, NPL, PKDCC, PLA2G3, PREPL, RGS5, SH2B2, SIM1, SLC2A13, ST6GAL2, TCF4, TLR2, TUBB4A, ZKSCAN7, ZNF414

Column: 41598_2024_61170_MOESM2_ESM.pdf-1-LYSMD4
Genes (30): ACOX2, ADAMTS15, AKR1B10, AQP1, ARHGAP44, ARHGEF7, ARMH1, BTC, CCDC85A, CFAP45, CHN1, DMKN, DUS4L, ENTPD3, EPHB6, GALNT15, LARGE2, LLGL1, MAP2, NLRP10, PDK4, PFN4, PRLR, RAB33B, VNN2, ZBTB43, ZNF354A, ZNF587B, ZNF711, ZNF785

Column: 41598_2024_61170_MOESM2_ESM.pdf-2-RNF141
Genes (29): ABTB3, ADD2, ADGRB2, ALDH3A1, BDH2, CADPS2, CCDC17, CHDH, CRB3, DDI2, FAM219A, H2AC7, JAK3, LTK, LZTS3, MAN1C1, MGARP, MIMS2, MPPE1, NOVA1, SACK1H, SLC4A5, SOCS5, STAT5A, TMEM183A, ZBTB8B, ZNF484, ZNF814, ZP3

Column: 41598_2024_61170_MOESM2_ESM.pdf-3-FAM66C
Genes (23): ADA, AMBP, APOBEC3C, FBXW10B, FHL1, GPR62, HMGCS1, KIRREL3, LIN28A, LRFN3, NLRP11, OTX1, PAK6, QTRT1, SLC25A23, STRBP, SYNE4, TBCK, THUMPD3, TRIML2, TSPAN11, UPB1, ZKSCAN2

Column: 41598_2024_61170_MOESM2_ESM.pdf-4-ZRANB2
Genes (28): AGAP5, AKNAD1, ATOH7, CD34, CDHR5, CHAMP1, CRYBG2, DHH, DNAL1, DOCK3, DUOXA1, GOLGA8B, HOMER2, IL1RAPL2, OR10AD1, PARS2, PEX6, PLBD1, PTAR1, PTH1R, RFPL4A, SDC1, SLC26A7, SLC44A3, STMN3, TLK2, UCP1, ZNF519

Column: 41598_2024_61170_MOESM2_ESM.pdf-5-METTL23
Genes (27): ACBD7, BTG3, C1QTNF2, CDKL1, CFAP92, CTAGE9, DMBT1, DMBX1, EAF2, FLRT3, GSC, HSF2BP, IRF7, KLHL13, KRTAP1-5, LGALS9, LYPD3, NOTUM, PGGT1B, RTN3, SAXO4, SP4, SRRM5, TET3, TMEM217, VILL, ZBTB6

Column: 41598_2024_61170_MOESM2_ESM.pdf-6-ITGAL
Genes (23): ASIC1, BCO1, CCL3, CHRNE, CPZ, DPYSL4, ERVMER34-1, ETV3, FAM43A, GPC2, IFITM10, NKAPL, NSUN7, NUTM2D, PLCG2, RAPGEF1, RGCC, RSAD1, SYDE2, TM4SF19, ZAR1L, ZBED8, ZNF549
